Paper: PMC5641242
Gene lists read by software from the paper's tables and supplementary files (Rummagene). Names were converted to human gene symbols, whatever the organism studied; row order is not kept.

Column: v1.xml-Table_1-Nearby_gene
Genes (8): ACYP2, CTC1, NAF1, PXK, RTEL1, STN1, TERT, ZNF208
